Gene lists read by software from the paper's tables and supplementary files (Rummagene). Names were converted to human gene symbols, whatever the organism studied; row order is not kept.

Genes (2398): AAAS AAMP AAR2 AARS1 ABCB10 ABCB6 ABCB7 ABCC4 ABCD1 ABCD3 ABCE1 ABCF1 ABCG2 ABHD10 ABHD11 ABHD14B ABHD6 ABI1 ABLIM1 ABR ABRAXAS2 ACAA1 ACAA2 ACAD11 ACAD9 ACADM ACADSB ACADVL ACAT1 ACBD3 ACBD6 ACIN1 ACLY ACO1 ACO2 ACOT13 ACOT2 ACOT7 ACOX1 ACP1 ACSF3 ACSL4 ACTG1 ACTL6A ACTN1 ACTN4 ACTR10 ACTR1A ACTR1B ACTR2 ACTR3 ACYP1 ADAM10 ADAR ADGRE5 ADH5 ADI1 ADIRF ADISSP ADK ADPRS ADSL ADSS2 AFF4 AFG2A AFG2B AGK AGO2 AHCY AHCYL1 AIF1L AIFM1 AIMP1 AIMP2 AIP AK1 AK2 AK3 AKAP1 AKAP13 AKAP8 AKAP8L AKAP9 AKR1B1 AKT1S1 AKT2 ALAD ALDH16A1 ALDH18A1 ALDH3A2 ALDH4A1 ALDH7A1 ALDH9A1 ALDOA ALDOC ALYREF AMDHD2 ANAPC1 ANAPC7 ANKHD1 ANKLE2 ANKRD28 ANKRD62 ANKZF1 ANP32A ANP32B ANP32E ANXA1 ANXA11 ANXA2 ANXA5 ANXA6 ANXA7 AP1B1 AP2A1 AP2A2 AP2B1 AP2M1 AP2S1 AP3D1 APEX1 API5 APIP APMAP APOC3 APP APPL1 APRT APTX ARAF ARAP1 ARF1 ARFGAP1 ARFGAP2 ARFGEF2 ARFIP1 ARGLU1 ARHGAP35 ARHGDIA ARHGEF1 ARHGEF16 ARHGEF2 ARHGEF7 ARIH2 ARL2 ARL6IP5 ARMC1 ARPC1A ARPC1B ARPC2 ARPC3 ARPC4 ARRB1 ASAH1 ASCC1 ASDURF ASF1B ASH2L ASNS ASPH ASS1 ATAD3A ATG16L1 ATG3 ATG4B ATG7 ATIC ATL2 ATL3 ATP11A ATP13A1 ATP2C1 ATP5F1A ATP5F1B ATP5F1C ATP5F1D ATP5ME ATP5MF ATP5MF-PTCD1 ATP5MG ATP5PB ATP5PD ATP5PF ATP5PO ATP6AP1 ATP6AP2 ATP6V0C ATP6V0D1 ATP6V1B2 ATP6V1C1 ATP6V1G1 ATPAF1 ATRX ATXN2 AUH AUP1 AURKA B2M BABAM1 BABAM2 BAG2 BAIAP2L1 BANF1 BAX BCAS2 BCAT2 BCCIP BCKDHB BCKDK BCL7B BCOR BICD2 BID BIN1 BLMH BLOC1S2 BLVRA BLVRB BMS1 BOLA2 BOLA3 BOP1 BPNT2 BRCC3 BRIX1 BRK1 BUB1B BUB3 BUD31 BYSL BZW2 C11orf68 C11orf98 C15orf40 C19orf33 C1QTNF6 C1orf174 C1orf35 C8orf33 C8orf82 C9orf78 CAB39 CACYBP CALD1 CALR CAMK2G CAND1 CAP1 CAP2 CAPG CAPN2 CAPNS1 CAPRIN1 CAPZA1 CAPZB CARHSP1 CARM1 CASK CASP3 CASP7 CAST CAT CAVIN3 CBFB CBR1 CBR3 CBS CBX3 CBX5 CCAR1 CCAR2 CCDC124 CCDC22 CCDC47 CCDC50 CCDC86 CCDC93 CCDC9B CCNB1 CCNT1 CCT2 CCT3 CCT4 CCT5 CCT6A CCT7 CCT8 CD109 CD2BP2 CD320 CD70 CDA CDC123 CDC27 CDC34 CDC37 CDC40 CDC42EP1 CDC42EP4 CDC5L CDC73 CDCA3 CDK1 CDK13 CDK2 CDK2AP1 CDK7 CDK9 CDKN2A CDV3 CDYL CEBPZ CELF1 CENATAC CENPF CENPM CEP164 CEP72 CFL1 CFL2 CHAMP1 CHCHD1 CHCHD10 CHCHD2 CHCHD3 CHCHD6 CHD1 CHD4 CHLSN CHML CHMP3 CHMP4B CHMP7 CHORDC1 CHP1 CHRAC1 CHTF18 CHTF8 CHUK CIAO1 CIAO2A CISD1 CKAP4 CKB CKMT1A CKS2 CLASP1 CLCC1 CLIC1 CLIC4 CLIP1 CLK3 CLNS1A CLP1 CLPB CLPP CLPTM1 CLPX CLTA CLTB CLTC CLU CLUH CMBL CMC2 CMPK1 CMSS1 CMTR1 CNBP CNN2 CNNM3 CNOT11 CNOT2 CNOT3 CNP CNPY3 CNPY4 COA4 COA6 COG2 COG3 COG6 COIL COL5A2 COLGALT1 COMMD1 COMMD3 COPA COPB1 COPB2 COPG1 COPS2 COPS3 COPS4 COPS5 COPS6 COPS7B COPS8 COPZ1 COQ5 CORO1C CORO7-PAM16 COTL1 COX11 COX15 COX17 COX5A COX5B COX6B1 COX6C COX7A2 COX7A2L COX7C COXFA4 CPA4 CPD CPNE3 CPPED1 CPS1 CPSF1 CPSF2 CPSF3 CPSF6 CPSF7 CPT1A CPT2 CRABP2 CRELD2 CRIP1 CRIP2 CRKL CRLF3 CROCC CRTAP CRYZ CS CSDE1 CSE1L CSK CSNK1A1 CSNK2A1 CSNK2A2 CSNK2B CSPG4 CSTB CSTF1 CSTF2 CSTF3 CTBP2 CTH CTNNBL1 CTPS1 CTR9 CTSC CTSD CTSZ CTTN CTTNBP2NL CUL1 CUL4A CUL4B CUL5 CUL7 CUTA CUTC CWC22 CYB5R1 CYC1 CYFIP1 CYP51A1 CYRIB CZIB DAG1 DAP DAP3 DARS1 DAZAP1 DBI DBNL DBT DCAF1 DCAF13 DCAF7 DCAF8 DCK DCP1A DCPS DCTN2 DCTN3 DCTN4 DCTN5 DCTPP1 DCUN1D1 DCUN1D5 DCXR DDAH1 DDB1 DDOST DDT DDX1 DDX17 DDX18 DDX20 DDX23 DDX27 DDX39A DDX39B DDX3X DDX42 DDX47 DDX5 DDX50 DDX55 DDX6 DECR1 DECR2 DEK DENND4C DENR DERA DFFA DHCR24 DHRS1 DHRS4 DHRS7B DHTKD1 DHX15 DHX16 DHX30 DHX33 DHX34 DHX57 DHX8 DHX9 DIABLO DIAPH1 DIMT1 DIP2B DIS3 DKC1 DLAT DLD DLG1 DNAJA1 DNAJA2 DNAJA3 DNAJB1 DNAJB11 DNAJB4 DNAJC11 DNAJC2 DNAJC21 DNAJC3 DNAJC5 DNAJC7 DNAJC8 DNAJC9 DNM1L DNPEP DNPH1 DOCK10 DOCK7 DOHH DPM1 DPM3 DPY30 DR1 DRAP1 DSTN DTD1 DTYMK DUS2 DUSP12 DUSP23 DUSP3 DUT DYNLL2 DYNLRB1 DYNLT3 EBNA1BP2 ECH1 ECHDC1 ECHS1 ECI1 ECI2 ECPAS ECSIT EDF1 EEA1 EEF1A1 EEF1B2 EEF1D EEF1G EEF2 EFHD2 EFL1 EFTUD2 EHBP1L1 EHD4 EIF1AD EIF1AX EIF2A EIF2AK2 EIF2B1 EIF2B2 EIF2B3 EIF2D EIF2S1 EIF2S2 EIF2S3 EIF3A EIF3B EIF3C EIF3D EIF3F EIF3G EIF3I EIF3J EIF3K EIF3L EIF3M EIF4A1 EIF4A2 EIF4A3 EIF4B EIF4E EIF4E2 EIF4G1 EIF4G2 EIF4H EIF5 EIF5A EIF5B EIF6 EIPR1 ELAC2 ELAVL1 ELMO2 ELOB ELOF1 ELP2 ELP3 ELP5 EMC1 EMC2 EMC3 EMC7 EMC8 EMG1 EML4 ENO1 ENO2 ENO3 ENOPH1 ENY2 EPB41L1 EPRS1 EPS15 ERCC3 ERCC6 ERGIC3 ERH ERLIN1 ERO1A ERP29 ERP44 ESRP2 ESYT1 ETF1 ETFA ETFB ETHE1 EWSR1 EXOC2 EXOC3 EXOC8 EXOSC1 EXOSC10 EXOSC2 EXOSC6 EXOSC7 EXOSC8 EXOSC9 EZR F8A1 FABP3 FADD FAHD1 FAHD2A FAM20B FAM50A FAM91A1 FANCD2 FANCI FAR1 FARS2 FARSB FASTKD4 FAU FBL FBLL1 FDPS FDX1 FDXR FEN1 FH FHOD1 FIS1 FKBP10 FKBP1A FKBP2 FKBP3 FKBP4 FKBP5 FKBP8 FKBP9 FLAD1 FLII FLNA FLOT1 FMNL1 FMR1 FN3KRP FOXC1 FSCN1 FSTL3 FTSJ3 FUBP1 FUBP3 FUNDC2 FUS FXN FXR1 FXR2 FYN G3BP1 GABARAPL1 GALE GALK1 GAMT GAN GANAB GAPDH GAPVD1 GAR1 GARS1 GART GATD3 GBE1 GCAT GCC2 GCHFR GCLC GCLM GCN1 GCSH GDA GDF5 GDI1 GDI2 GEMIN5 GEMIN6 GET3 GFPT1 GFUS GHDC GHITM GINS3 GIPC2 GIPC3 GIT2 GLMN GLO1 GLOD4 GLRX GLRX2 GLRX3 GLRX5 GLS GLUD1 GLYR1 GMPS GNAI1 GNB1 GNB2 GNB4 GNL1 GNL2 GNPAT GNPDA1 GNPNAT1 GNS GOLGA4 GOLGB1 GOLIM4 GOLM1 GOLPH3 GOLPH3L GORASP2 GOT1 GOT2 GPAA1 GPATCH4 GPD2 GPI GPR180 GPS1 GRB2 GRIPAP1 GRSF1 GRWD1 GSDME GSK3A GSK3B GSPT1 GSPT2 GSR GSS GSTK1 GSTM3 GSTO1 GTF2B GTF2E2 GTF2I GTF3C3 GTF3C4 GTPBP1 GTPBP4 GUK1 GYG1 H1-0 H1-10 H1-2 H2AC20 H2AZ2 H2BC13 H3-3B H3C1 H3C15 HACL1 HACL2 HADH HADHA HADHB HAGH HARS1 HAUS6 HAX1 HDAC2 HDAC3 HDAC7 HDDC2 HDGF HDHD2 HDHD5 HEATR1 HEATR6 HECTD1 HEXB HEXIM1 HGS HIBADH HIBCH HIGD1A HIGD2A HINT1 HINT2 HK2 HM13 HMBS HMCES HMG20A HMGA1 HMGB1 HMGB3 HNRNPA0 HNRNPA1 HNRNPA2B1 HNRNPA3 HNRNPAB HNRNPC HNRNPD HNRNPDL HNRNPF HNRNPH1 HNRNPH3 HNRNPK HNRNPL HNRNPLL HNRNPM HNRNPR HNRNPU HNRNPUL1 HNRNPUL2 HPCAL1 HPRT1 HS2ST1 HSD17B10 HSD17B12 HSD17B4 HSDL1 HSDL2 HSF1 HSP90AA1 HSP90AB1 HSP90B1 HSPA1B HSPA4 HSPA4L HSPA5 HSPA6 HSPA8 HSPA9 HSPB1 HSPBP1 HSPD1 HSPH1 HTATIP2 HTATSF1 HTRA2 HUS1 HYOU1 HYPK IARS1 IARS2 IBA57 IDH1 IDH2 IDH3B IDH3G IDI1 IFI30 IFRD2 IFT25 IGF2BP1 IGF2BP3 IGF2R IK IKBIP IKBKG ILF2 ILF3 ILK IMMT IMP4 IMPA1 IMPA2 IMPDH1 IMPDH2 INF2 INTS13 INTS2 INTS5 INTS7 INTS9 IPO11 IPO4 IPO5 IPO7 IPO9 IQGAP1 IRF2BP1 IRF2BP2 IRS2 ISCU ISOC1 ISOC2 ISY1 ITGA1 ITGA5 ITGAV IVD JAGN1 JAK1 JMJD6 JPT1 JUP KANK3 KARS1 KAT7 KCNAB2 KDELR2 KDM1A KGD4 KHDRBS1 KHSRP KIAA1614 KIAA1671 KIAA2013 KIF14 KIF21A KIF23 KIF2A KIF2C KIF4A KIF5B KLC2 KLHDC4 KMT2A KNSTRN KPNA1 KPNA2 KPNA3 KPNA4 KPNA6 KPNB1 KRR1 KRT18 KYAT1 KYAT3 KYNU L1CAM L2HGDH LACTB2 LAMP1 LAMP2 LAMTOR1 LAMTOR3 LANCL1 LARP7 LARS1 LARS2 LAS1L LASP1 LBR LDHA LDHB LEO1 LGALS1 LGALS3 LIG3 LIMCH1 LIMK2 LIMS1 LIN7C LMAN2L LMF2 LMNA LMNB1 LMNB2 LMO7 LONP1 LRPAP1 LRPPRC LRRC40 LRRC47 LRRC57 LRRC59 LRRC8A LRRC8D LRRFIP1 LSM12 LSM14A LSM2 LSM3 LSM4 LSM5 LSM7 LSM8 LTA4H LTN1 LTV1 LUC7L3 LXN LY6E LYPLA1 LYRM7 LZIC LZTFL1 MACF1 MACROD1 MAD1L1 MAD2L1 MAFK MAGEA1 MAGOH MAIP1 MAK16 MALT1 MAN2A1 MANF MAP1S MAP2K1 MAP2K3 MAP2K7 MAP4 MAPK1 MAPRE1 MARCKS MARS1 MARS2 MAT2A MAT2B MATR3 MAU2 MAVS MBD2 MCCC2 MCFD2 MDC1 MDH1 MDH2 ME2 MEAF6 MECP2 MED11 MED14 MED20 MED4 MEPCE MESD MET METAP2 METTL1 METTL13 METTL16 MFAP1 MFN1 MGST1 MGST3 MIA2 MIB1 MICOS13 MID1 MIF MINPP1 MISP MKI67 MKRN1 MKRN2 MLH1 MLKL MMAB MOCS3 MORC1 MPG MPHOSPH10 MPI MPST MPV17 MRC2 MRE11 MRM3 MRPL10 MRPL11 MRPL13 MRPL15 MRPL17 MRPL18 MRPL20 MRPL21 MRPL28 MRPL3 MRPL33 MRPL35 MRPL37 MRPL39 MRPL43 MRPL45 MRPL46 MRPL48 MRPL50 MRPL53 MRPL58 MRPS11 MRPS18A MRPS2 MRPS21 MRPS22 MRPS25 MRPS27 MRPS30 MRPS35 MRPS6 MRPS7 MRPS9 MRRF MRTFB MSH2 MSH6 MSI2 MSN MT-ATP8 MT-CO1 MT-ND2 MTA2 MTAP MTARC1 MTCH2 MTCL1 MTERF3 MTFP1 MTHFD1 MTHFD2 MTMR12 MTPN MTREX MTRR MTX1 MTX2 MYBBP1A MYDGF MYG1 MYH10 MYH9 MYL1 MYL12A MYL6 MYLK MYO1C MYO1E MYO5A MYO5C MYPN MZT1 NAA10 NAA15 NAA25 NABP2 NACA NAF1 NAGK NAMPT NANS NAP1L1 NAP1L4 NAPA NAPRT NARS1 NASP NAT10 NAXE NBN NCAPG NCAPH NCAPH2 NCBP1 NCBP2 NCDN NCKIPSD NCSTN NDRG1 NDUFA10 NDUFA11 NDUFA12 NDUFA13 NDUFA5 NDUFA6 NDUFA7 NDUFA8 NDUFA9 NDUFAB1 NDUFAF3 NDUFAF6 NDUFB1 NDUFB10 NDUFB11 NDUFB3 NDUFB5 NDUFB6 NDUFB7 NDUFB9 NDUFS1 NDUFS2 NDUFS3 NDUFS5 NDUFS6 NDUFS7 NDUFS8 NDUFV1 NDUFV2 NEDD8 NELFA NELFCD NELFE NENF NES NEXN NFIC NFKB1 NFKBIB NFS1 NFXL1 NFYC NGDN NHERF1 NHP2 NIBAN1 NIBAN2 NIF3L1 NIFK NIP7 NIPSNAP1 NIT1 NIT2 NKRF NLE1 NLN NME1 NME1-NME2 NMI NMT1 NNMT NNT NOB1 NOC2L NOC4L NOL10 NOL11 NOL3 NOL6 NOL7 NOL8 NOL9 NOLC1 NONO NOP10 NOP14 NOP2 NOP58 NOP9 NOSIP NOTCH2 NPC2 NPEPPS NPLOC4 NPM1 NQO1 NQO2 NR2C2AP NRBP1 NRP2 NSA2 NSDHL NSF NSFL1C NSUN2 NSUN5 NT5C NT5C2 NT5C3A NTMT1 NTPCR NUB1 NUBP1 NUCB2 NUCKS1 NUCLEOLIN NUDC NUDCD1 NUDCD2 NUDT1 NUDT16L1 NUDT2 NUDT21 NUDT5 NUFIP2 NUMB NUP107 NUP133 NUP155 NUP160 NUP188 NUP210 NUP214 NUP35 NUP37 NUP43 NUP62 NUP85 NUP88 NUP93 NUP98 NUTF2 NXF1 OCIAD1 ODR4 OGFOD1 OGFR OLA1 ORC3 ORC5 OSBPL11 OSGEP OSTF1 OTUB1 OTUD6B OTUD7B OTULIN OXA1L OXCT1 OXSR1 P3H1 P4HA2 P4HB PA2G4 PABPC1 PABPC4 PABPN1 PACS1 PACSIN2 PACSIN3 PAF1 PAFAH1B1 PAFAH1B3 PAICS PAIP1 PAK2 PALM PALMD PALS2 PANK4 PAPSS2 PARG PARK7 PARP1 PARP12 PARVB PATJ PAWR PAXX PBK PBRM1 PC PCBD1 PCBP1 PCBP2 PCMT1 PCNA PCNP PCSK5 PCSK9 PCYOX1 PCYOX1L PCYT1A PCYT2 PDAP1 PDCD10 PDCD5 PDCD6 PDCD6IP PDCL3 PDE12 PDE4D PDHB PDHX PDIA3 PDIA4 PDIA6 PDLIM5 PDS5B PDXK PEBP1 PEF1 PELP1 PES1 PEX14 PEX19 PEX3 PFDN1 PFDN2 PFDN5 PFDN6 PFKFB2 PFKL PFKP PFN1 PGAM1 PGD PGGT1B PGK1 PGLS PGM2 PGM2L1 PGM3 PGP PGRMC1 PHACTR4 PHB1 PHF14 PHF3 PHF5A PHF6 PHGDH PHLDA2 PI4K2A PI4KA PICALM PIGS PIGT PIK3C2A PITPNB PKM PKN2 PLAA PLCB3 PLEC PLIN3 PLOD1 PLOD3 PLPBP PLRG1 PLS3 PLXNB2 PM20D2 PMM2 PMPCA PMS2 PMVK PNISR PNN PNO1 PNP PNPLA6 PNPO POFUT1 POGLUT1 POGLUT3 POGZ POLD3 POLE3 POLR1B POLR1C POLR1E POLR2A POLR2B POLR2C POLR2E POLR2G POLR2J3 POLR2L POLR3E PON2 POP1 POR PPA1 PPA2 PPAT PPFIA1 PPFIBP1 PPIA PPIB PPIC PPID PPIG PPIH PPIL1 PPIL3 PPIL4 PPL PPM1B PPM1F PPOX PPP1CA PPP1CB PPP1CC PPP1R10 PPP1R12A PPP1R14B PPP1R2 PPP1R9B PPP2R1A PPP2R1B PPP2R2A PPP2R5E PPP3CA PPP3R1 PPP4R1 PPP5C PPP6C PPT1 PPWD1 PQBP1 PRC1 PRDX1 PRDX2 PRDX3 PRDX4 PRDX5 PRDX6 PRKAG1 PRKAR1A PRKAR2A PRKCD PRKCI PRKCSH PRKDC PRKRA PRMT1 PRMT3 PRMT5 PRP4K PRPF19 PRPF3 PRPF31 PRPF38A PRPF38B PRPF4 PRPF40A PRPF6 PRPF8 PRPS1 PRPS2 PRPSAP2 PRSS21 PSAP PSAT1 PSMA1 PSMA2 PSMA3 PSMA4 PSMA5 PSMA6 PSMA7 PSMB1 PSMB2 PSMB3 PSMB4 PSMB5 PSMB6 PSMB7 PSMC2 PSMC3 PSMC4 PSMC5 PSMC6 PSMD1 PSMD10 PSMD11 PSMD12 PSMD13 PSMD2 PSMD3 PSMD5 PSMD6 PSMD7 PSMD8 PSMD9 PSME1 PSME2 PSME3 PSME3IP1 PSMG1 PSMG2 PSMG3 PSMG4 PSPH PTBP1 PTGES2 PTGES3 PTK2 PTMS PTP4A1 PTPA PTPN1 PTPRF PTRH2 PUDP PUF60 PUM1 PUM3 PUS7 PWP1 PWP2 PXMP2 PXN PYCR2 PYCR3 PYM1 QARS1 QDPR QNG1 QPCTL QPRT QTRT2 RAB10 RAB11A RAB12 RAB13 RAB4A RAB5A RAB5B RAB6D RABEP1 RABEP2 RABEPK RABGAP1 RABGGTA RACGAP1 RACK1 RAD21 RAD23B RAD50 RAE1 RAF1 RALY RAN RANBP1 RANBP2 RANBP9 RANGAP1 RAP2C RAPH1 RARS1 RBBP7 RBM12 RBM12B RBM19 RBM22 RBM25 RBM39 RBM42 RBM5 RBM8A RBMS1 RBMS2 RBMX RBMXL1 RBX1 RCC1 RCC1L RCC2 RCL1 RCN1 RCN2 RCOR1 RDX RECQL RECQL5 RELA RELCH REPIN1 REPS1 REXO2 REXO4 RFC1 RFC3 RFC4 RHEB RHOT1 RHOT2 RHPN2 RIC8A RICTOR RIMOC1 RIN1 RIOK1 RIOX2 RIPOR1 RLIG1 RMDN3 RNF126 RNF40 RNH1 RNMT RNPEP RNPS1 RO60 ROCK2 ROMO1 RPA1 RPA2 RPA3 RPAP1 RPAP2 RPF1 RPF2 RPL10 RPL10A RPL11 RPL12 RPL13 RPL13A RPL14 RPL15 RPL17 RPL18 RPL18A RPL19 RPL21 RPL22 RPL23 RPL23A RPL24 RPL26 RPL27 RPL27A RPL28 RPL29 RPL3 RPL30 RPL31 RPL32 RPL34 RPL35 RPL35A RPL36 RPL36AL RPL37A RPL38 RPL4 RPL5 RPL6 RPL7 RPL7A RPL7L1 RPL8 RPL9 RPLP0 RPLP2 RPN1 RPN2 RPP25L RPRD1A RPRD1B RPS10 RPS11 RPS12 RPS13 RPS14 RPS15 RPS15A RPS16 RPS17 RPS18 RPS19 RPS2 RPS20 RPS21 RPS23 RPS24 RPS25 RPS26 RPS27 RPS27A RPS27L RPS29 RPS3 RPS3A RPS4X RPS5 RPS6 RPS7 RPS8 RPS9 RPSA RRAGC RRP12 RRP15 RRP1B RRP8 RRP9 RRS1 RSL1D1 RTCA RTCB RTF2 RTL8C RTN4IP1 RTRAF RUFY1 RUVBL1 RUVBL2 RWDD1 RXRB S100A10 S100A11 S100A13 S100A16 S100A4 S100A6 S100P SAAL1 SACK1D SAE1 SAFB SAFB2 SAP18 SAP30BP SAR1A SARNP SARS1 SART1 SART3 SASS6 SBDS SCAF1 SCAF11 SCAMP3 SCARB1 SCLY SCML2 SCP2 SCRIB SCRN2 SDCBP SDF2L1 SDHA SDHB SDR39U1 SEC11A SEC13 SEC22B SEC61B SEC61G SEC62 SEH1L SENP3 SEPHS1 SEPTIN10 SEPTIN11 SEPTIN6 SEPTIN7 SEPTIN9 SERBP1 SERPINB1 SERPINB5 SERPINB6 SERPINH1 SET SETD7 SF1 SF3A1 SF3A2 SF3A3 SF3B1 SF3B2 SF3B3 SF3B4 SF3B5 SF3B6 SFN SFPQ SFXN1 SGTA SH2D4A SH3GL2 SH3GLB1 SH3GLB2 SHC1 SHMT2 SHOC2 SIGMAR1 SIN3A SIRT5 SKIC8 SKP1 SKP2 SLC1A3 SLC25A1 SLC25A10 SLC25A12 SLC25A22 SLC25A32 SLC25A4 SLC25A40 SLC25A5 SLC25A6 SLC27A2 SLC30A7 SLC33A1 SLC35A2 SLC35D1 SLC39A10 SLC39A7 SLC39A9 SLC50A1 SLC6A9 SLFN5 SLIRP SLK SLTM SMAP1 SMARCA2 SMARCA4 SMARCA5 SMARCB1 SMARCC1 SMARCC2 SMARCD1 SMARCE1 SMC2 SMC3 SMC4 SMCHD1 SMDT1 SMIM11 SMNDC1 SMS SMU1 SMYD5 SNCG SND1 SNF8 SNRNP200 SNRNP40 SNRNP70 SNRPA SNRPA1 SNRPB SNRPB2 SNRPC SNRPD1 SNRPD2 SNRPD3 SNRPE SNRPF SNRPG SNU13 SNW1 SNX1 SNX2 SNX3 SNX6 SORD SP1 SPAG5 SPATS2L SPEN SPG21 SPOUT1 SPR SPRYD4 SPTAN1 SPTBN1 SPTBN2 SPTLC2 SQSTM1 SREK1 SRI SRM SRP14 SRP68 SRP72 SRP9 SRPK1 SRPRA SRRM1 SRRM2 SRRT SRSF1 SRSF10 SRSF11 SRSF2 SRSF3 SRSF6 SRSF7 SRSF9 SS18 SSB SSR1 SSRP1 ST13 ST20-MTHFS STAG2 STAM STAMBP STAT3 STAT6 STIM1 STIP1 STK26 STK38 STMN2 STRAP STRIP1 STRN STT3B STX7 STXBP2 STXBP3 SUB1 SUCLA2 SUCLG1 SUCLG2 SUGP2 SUGT1 SUMF1 SUMF2 SUMO1 SUMO3 SUPT16H SUPT4H1 SUPT5H SUPT6H SUPV3L1 SUZ12 SVIL SYAP1 SYNCRIP SYNE1 SYNPO SYPL1 TAGLN2 TALDO1 TAMM41 TANGO6 TARDBP TARS1 TATDN1 TAX1BP3 TBC1D13 TBC1D15 TBC1D17 TBCA TBCB TBL1XR1 TBL3 TCEA1 TCERG1 TCOF1 TCP1 TDP2 TEFM TEPSIN TERF2 TFAP2D TFB1M TFB2M TFCP2 TFG TFIP11 TGFBR3 THAP12 THEM4 THOC1 THOC2 THOC3 THOC5 THOC6 THOP1 THUMPD1 TIA1 TIAL1 TIGAR TIMM10 TIMM13 TIMM17B TIMM23 TIMM44 TIMMDC1 TK1 TKT TLE3 TLE5 TLK1 TLN1 TM9SF2 TMA16 TMED10 TMED2 TMED5 TMED7 TMEM126A TMEM14C TMEM245 TMEM41B TMEM87A TMEM97 TMOD3 TMPO TMSB4X TMUB1 TNFAIP2 TNK1 TNPO1 TNPO3 TOE1 TOMM20 TOMM22 TOMM5 TOMM6 TOMM7 TOP2A TOP2B TOR1A TOR1AIP2 TOX4 TPD52 TPD52L2 TPI1 TPM1 TPM2 TPM4 TPP1 TPP2 TPR TPRKB TPT1 TPX2 TRA2A TRA2B TRAF2 TRAP1 TRAPPC3 TRAPPC5 TRIAP1 TRIM25 TRIM28 TRIM32 TRIM33 TRIM65 TRIP10 TRIP13 TRIP4 TRIP6 TRMT1 TRMT112 TRMT13 TRMT1L TRMT6 TRNT1 TRRAP TSC22D1 TSFM TSLIG2 TSLIG3A TSNAX TSPO TSR1 TTC4 TTF2 TTI1 TTI2 TTLL12 TUBA1C TUBA3D TUBA4A TUBAL3 TUBB TUBB2A TUBB4B TUBB6 TUBB8 TUBG1 TUFM TWF1 TXLNA TXLNG TXN TXNDC17 TXNDC9 TXNL1 TXNRD1 TXNRD2 TYMP TYW3 U2AF1 U2AF2 U2SURP UAP1 UBA1 UBA2 UBA5 UBA6 UBAC1 UBAC2 UBAP2L UBE2A UBE2B UBE2D3 UBE2G1 UBE2H UBE2I UBE2K UBE2L3 UBE2M UBE2N UBE2R2 UBE2S UBE2T UBE3C UBE4A UBL4A UBL5 UBLCP1 UBP1 UBQLN1 UBQLN2 UBR5 UBTF UBXN1 UCHL3 UCHL5 UCK2 UFD1 UFM1 UGDH UGGT1 UHRF1 UMPS UPF1 UPP1 UQCR10 UQCR11 UQCRC1 UQCRC2 UQCRFS1 UQCRQ URB1 URB2 URM1 UROD USO1 USP14 USP15 USP3 USP34 USP36 USP39 USP5 USP7 USP8 UTP11 UTP18 UTP25 UTP4 UTP6 UXT VAC14 VARS1 VAT1 VBP1 VCL VCP VCPIP1 VDAC1 VIM VPS25 VPS26A VPS29 VPS35 VPS4A VPS4B VPS51 VRK1 VTA1 WARS1 WARS2 WASF2 WASHC5 WDR1 WDR12 WDR18 WDR26 WDR36 WDR43 WDR45B WDR46 WDR5 WDR55 WDR74 WDR75 WDR77 WDR82 WHRN WLS WRAP53 WRNIP1 WTAP XPNPEP3 XPO1 XPO7 XPOT XRCC5 XRCC6 XRN2 YARS1 YBX1 YBX3 YJU2 YKT6 YME1L1 YPEL5 YRDC YTHDF1 YWHAE YWHAG YWHAH YWHAQ YWHAZ ZBTB7A ZC3H11A ZC3H14 ZC3H15 ZC3H18 ZFAND1 ZFR ZMAT2 ZMYND8 ZNF326 ZNF428 ZNF512 ZNF622 ZPR1 ZRANB2 ZSWIM8 ZYX
Column: elife-110111-supp2.xlsx-6-FC_2-Gene_name

Genes (413): ABCC1 ABCC2 ABL2 ABT1 ABTB2 ACADS ACOT8 ACP2 ACTR6 ADARB1 ADO AFDN AIFM2 ALKBH5 ANGEL2 AP3S2 APOB APOBEC3C ARF3 ARHGEF11 ARL6IP4 ASAH1 ASRGL1 ATAD3B ATG9A ATP13A3 ATP1A2 ATP5MC1 ATP6V1F ATPAF2 ATRAID AXIN1 BAG5 BCL10 BFSP1 BLM BNIP2 BOLA1 BRD8 C11orf58 C4BPB C5orf22 C6orf120 CALCOCO2 CAMK1D CAMSAP3 CAP1 CASC3 CASP6 CBL CCDC127 CCDC134 CCDC25 CCDC88A CCDC9 CCNB2 CCNL1 CCZ1B CD99 CDK19 CDK5RAP1 CDKAL1 CDS2 CEBPB CELSR2 CENPB CENPH CEP55 CEP85 CES3 CFAP410 CHEK1 CHST14 CLMP CLTCL1 CMC1 CNOT10 CNOT7 CNOT8 COG4 COL5A1 COMMD3-BMI1 COPRS COQ7 COQ8A CREB1 CRIPT CRNKL1 CRTC2 CSRP2 CTNND1 CUL7 DAGLB DCAF16 DDX52 DENND10 DGKA DMXL1 DNAJA4 DNAJB6 DOCK1 DSN1 DYM DYRK1A ECEL1 EEF1AKMT4 EEF2K EIF2B4 ELP4 EML3 EP300 EPHB4 EPN2 EPN3 ERBB2 ETFDH ETNK1 EXO5 FBXL12 FBXL15 FOS FOXRED2 FPGS FPGT GALNT6 GATB GDAP2 GDPGP1 GFER GINS2 GNAO1 GNB1L GOLGA7 GPATCH11 GPR107 GPX4 GSDMD GTF2A2 GTF2H4 H3-7 HAUS7 HCFC1 HDC HEBP2 HENMT1 HERC5 HFE HIF1AN HLA-B HLA-C HMGCL HMMR HOMER3 HPS3 HRAS HSD17B7 HSPE1-MOB4 IGF1R IGFBP7 IGSF3 INTS10 INTS6 INTS8 IP6K2 IRF3 ITCH JOSD2 JPH1 JPT1 KATNB1 KBTBD6 KCNJ12 KCTD9 KDELR1 KDELR3 KDM5D KIF18B KIF22 KIF3B KLF4 KNTC1 LAMA1 LAMTOR4 LEMD2 LIN54 LLGL1 LNPEP LONP2 LPCAT3 LPIN1 LRRC41 LSM14B MAGOHB MAGT1 MAN1B1 MAP4K4 MAPDA MAPK1IP1L MCCC1 MCM3AP MCUR1 MEA1 MEAK7 MECR MED27 MED6 METTL3 MGLL MICAL3 MIEN1 MIS12 MLST8 MORF4L2 MPDZ MRFAP1 MRPL52 MSMO1 MT1X MTR MZT2B NAA80 NADK NAGA NAP1L1 NAPG NAT9 NCBP3 NCOR2 NDE1 NDOR1 NDUFAF8 NEMP1 NF2 NHEJ1 NOAZFP NOMO1 NUGGC NWD2 OARD1 OAS1 OR2F2 OXR1 PANX1 PBX1 PCBP2 PCCB PDPK1 PDPR PDRG1 PDZD8 PEDS1 PHYHD1 PIK3CB PIP5K1A PISD PKN1 PLEKHF1 PLIN2 PLPP2 PMS1 POLR3D PPDPF PPHLN1 PPP1R21 PPP2R5C PPP4R3A PPT2 PRKAR1B PRRC2B PSEN2 PTGR3 PTPN2 PTTG1IP PUF60 QSER1 RAB27A RABAC1 RAD1 RAD18 RANBP10 RASAL2 RBM34 RBM45 RCN3 REEP4 RGS10 RHOA RIMKLB RINT1 RIOX1 RMI2 RNASET2 RNF115 RNF170 RNF5 RNGTT ROCK1 ROR2 RPP14 RPP38 RPS6KB2 RREB1 RUSC1 S100A3 SACK1B SAMD11 SAMHD1 SCFD2 SDC1 SDE2 SEC14L1 SETD1A SETMAR SGPP1 SIRT1 SLC12A2 SLC25A20 SLC35E1 SLC39A8 SLC67A1 SLCO4A1 SMC1B SMYD4 SNTB1 SORBS1 SOWAHC SP100 SPC24 SPIN1 SPNS1 SREK1 STARD9 STAU1 STX3 STX5 SYDE1 TAB1 TACC3 TANC1 TANC2 TAP1 TBC1D15 TBC1D22A TBC1D23 TBC1D9B TBCC TCEAL4 TEX264 TFAP4 TGFB1 TGOLN2 THNSL1 TIPIN TJAP1 TJP2 TM9SF4 TMEM192 TMEM201 TMOD1 TMX4 TNFSF9 TOR1AIP2 TOR3A TPM3 TRADD TRAPPC11 TRAPPC8 TRAPPC9 TREX1 TRIT1 TRMT10A TRMT11 TSC22D2 TTK TUBGCP4 UBE2D1 UBE2E2 UBR7 UGT8 UNC119 UQCC3 URGCP USP32 USP48 VAMP2 VKORC1L1 VPS37B VPS41 VWA8 WDR47 WDR73 WDR76 WDR81 WFS1 WIPI2 XPC XPO6 XPR1 XRCC4 ZFAND3 ZFAND6 ZFC3H1 ZFP36L1 ZFP36L2 ZKSCAN1 ZMYM4 ZNF148 ZNF687 ZNF706 ZNF740 ZSWIM3 ZWINT ZYG11B
Column: elife-110111-supp2.xlsx-7_ValuesLaking-Gene_name

Genes (16): A2M AP1S2 BASP1 CNTN5 CRB1 DISP1 DNM3 DPYD GALNT2 ITGB1 OSGIN2 PHACTR1 PPDPFL PZP TTC39C VXN
Column: elife-110111-supp3.xlsx-Diff_H3K9me3-Unnamed_6; elife-110111-supp3.xlsx-Diff_H3K9me3-Unnamed_7

Genes (485): A2M AAAS ABCC2 ABCC4 ABCG2 ABHD17C ABL2 ADGRD1 ADGRG6 ADM ADPRHL1 AEN AGL AHNAK2 AHR ALDH3B1 ALDH6A1 ALPG AMN1 ANGPTL4 ANTXR1 ANXA3 ANXA6 AP2B1 APLP1 AREG ARHGAP18 ARHGEF12 ARL6IP4 ARRDC3 ARSB ASPM ATF3 ATOH8 ATP13A3 ATP5F1D ATP6V0D1 ATP9A AXL BACE1 BACH1 BCKDHB BHLHE40 BIRC3 BIRC5 BLVRB BMP6 BMPR2 BNC2 BOD1L1 BRINP3 BTG2 BZW1 C1QTNF1 C4BPA CA11 CACNB2 CALCOCO1 CAMK1D CASP4 CASTOR2 CCL20 CCL5 CCN1 CCND1 CD44 CD68 CD70 CDA CDC25C CDKN1B CDKN2C CEBPB CELSR2 CENPE CENPF CFB CKB CLASP1 CLDN1 CLIC3 CLK1 CLMP CLSTN1 CLU CMIP CNTLN COL12A1 COL4A4 COL5A2 CPQ CPS1 CRABP2 CREB5 CSNK1E CXCL2 CXCL8 CYB561A3 CYB5B DBP DCAF11 DCXR DDR2 DDX39A DDX47 DENND5B DIO2 DISP1 DKK1 DLG5 DLGAP5 DLX3 DMD DNAJC6 DNM2 DPYSL2 DRAM1 DSC2 DUSP1 DUSP2 DUSP4 DUSP5 DUSP6 EEIG2 EFEMP1 EFNA1 EGFR ELAVL2 ELK3 ELL2 EMP1 ENTPD7 EPAS1 EPB41L4A EPGN EPHA2 ERRFI1 ESYT1 ETFDH ETNPPL ETV4 ETV5 EXPH5 EXT1 FAABTP FABP3 FARP1 FAT4 FGF2 FHL2 FIGN FMNL2 FNDC3B FOSB FOSL1 FOXP2 G6PD GABARAP GADD45A GADD45B GBP3 GET3 GFPT2 GOLIM4 GPCPD1 GPR155 GRAMD1B GUCY1A2 GXYLT2 H1-5 H2AC4 H2BC14 H3C1 HAUS6 HEATR5A HEG1 HES1 HIF1A HLA-DMA HMGB3 HOXC4 HPD HRH1 HSPA1A HSPA1L HSPB8 HTR1D ICAM1 ID3 IER3 IER5 IFI6 IFIT2 IFIT3 IL17RC IL18 IL1RAP IL33R IL4R IL6 IMPA2 INKA2 INSIG2 INSL4 INTS3 INTS4 IRAK2 ITGA2 ITGA5 ITGBL1 ITPRIP IVNS1ABP KCNK1 KDM7A KIAA0040 KIAA0825 KIF13A KIF1C KIF20A KITLG KLF5 KLF6 KRT17 KRT8 KYNU L1CAM LAMB2 LANCL1 LEMD1 LIFR LMO1 LMO7 LRP1 LTB LY6K MAFK MAGED2 MAMDC2 MANSC1 MAP2K6 MAPK4 MAT2A MBNL2 MBNL3 MCAM MCL1 MCM5 MCTP2 MEOX1 MFSD11 MGP MIB1 MICAL2 MKI67 MLXIP MMP1 MMP12 MPZL2 MSLN MSRB2 MT1B MT1F MT1G MT1H MT1HL1 MT1X MT2A MUC13 MUC16 MXRA7 MYC MYLK3 MYO9A MYORG NAIP NAPA NAV2 NCAPD2 NDRG3 NDUFB11 NEDD4L NEDD9 NFIL3 NFKB1 NFKB2 NFKBIA NMRK1 NPAS2 NPC1 NPR1 NPY4R NR1D1 NR4A1 NT5DC2 NT5E OASL ODC1 OLFML2A OLR1 OSBP2 OSMR P2RY6 PAIP2B PAQR5 PATJ PBX3 PC PCDH17 PCSK1 PDE1A PDE3B PDP1 PEG10 PGAM4 PGM2L1 PHF10 PHLDA1 PHLDA2 PHLDB2 PI3 PICALM PIERCE2 PIM1 PIN1 PITPNC1 PLAGL1 PLAUR PLEK2 PLIN2 PLK1 PLLP PLOD2 PLPP3 PMAIP1 PMP22 POLR2E PPM1L PRC1 PRKCD PRMT7 PROSER2 PRR4 PRSS56 PTPRF PXMP2 RAB27B RBM23 RDX RGS2 RHBDD2 RHOBTB1 RHOF RHOQ RHOU RHOV RIGI RIMKLB RIPK2 RND3 ROR1 RSRP1 SAT1 SAXO6 SCARA3 SCPEP1 SDC4 SELENBP1 SEMA4B SEMA6D SERPINB1 SERPINB8 SERPINE2 SERPINI1 SESN3 SET SH2D2A SH3RF1 SHISAL1 SINHCAF SIPA1L1 SKIDA1 SLC12A3 SLC16A6 SLC20A1 SLC25A35 SLC2A14 SLC2A3 SLC36A4 SLC38A2 SLC43A3 SLC44A2 SLC4A7 SLC6A6 SLC6A9 SLC7A2 SLCO3A1 SLCO4A1 SLF1 SLFN12 SMAD3 SMAD6 SMIM13 SMNDC1 SMPD1 SNAI2 SNAP25 SNCA SNX9 SOD2 SORBS2 SOWAHC SPC24 SPOCK1 SPR SPRY1 SPRY2 SPTAN1 SPTLC3 STAMBPL1 STAT5B STEAP4 SVEP1 SVOPL SYNE2 TARP TBC1D2 TBXA2R TCIM TECR TENT5A TET1 TFF1 TFPI TFRC TGFBR1 THBS1 THRA THSD4 TIPARP TKFC TLL1 TMEM139 TMEM156 TMEM45A TMPO TMT1A TNFAIP3 TNFRSF10B TNFRSF10D TNFRSF12A TNFRSF21 TNFSF9 TNS4 TOP2A TP53INP1 TRIB1 TRIM28 TRIM29 TSPAN1 TTC39C TUBB6 TUBE1 TXNIP UAP1 UBASH3B UFM1 UGCG UGT8 UNC13B UNC5B USP5 VDR VEPH1 VIT VMP1 WDR44 WFDC1 WIPF1 WNT5A ZBTB20 ZCCHC2 ZFP36 ZMAT3 ZSWIM5 ZXDB
Column: elife-110111-supp4.xlsx-INF_NTvsNI_NT_2foldcut-Gene_Symbol

Genes (112): ABCC4 ADAT1 ANXA3 ASNS BMPR2 CACNB2 CAMK1D CARS1 CCDC134 CCL20 CCNG2 CD68 CDH10 CHAC1 CHML CLK1 CLSTN1 CUL4A CUX1 DDHD1 DENND5B DLG5 DNAJB1 DUSP6 EFNA1 ELK3 EPGN EPHA2 EXOC6B FBXL20 FGF2 FOXP2 GABRA3 GADD45A GBP3 GDF15 GDPGP1 GET3 GLP2R GTPBP10 GXYLT2 H3C7 HAX1 HBEGF HNRNPU HPS3 HPSE2 HSPA1A IFI35 IFIT2 IGF1R IL33R INTS5 ITPR1 KIAA0825 LPP LXN LY6K MAMDC2 MBNL3 MEOX1 MME NUP210 OGG1 PCSK1 PDE1A PHLDA1 PHLDA2 PIEZO2 PITPNC1 PLAUR PMAIP1 PSAT1 PTPRS PXN RIMKLB RPL13A SESN2 SLC16A6 SLC1A5 SLC6A6 SLC7A11 SLC7A2 SLF1 SLPI SMUG1 SNTB2 SORBS2 SORT1 SQOR SRA1 STEAP4 STOX2 STXBP1 SVOPL TBC1D2 TENM3 TMEM156 TMEM238 TMT1A TNFRSF10D TNFRSF12A TSHZ2 TTC4 TTPAL TUT4 TXNIP UGDH ULBP1 YRDC ZNF195 ZNF831
Column: elife-110111-supp5.xlsx-DMKG_sensitiveGenes_INF-Gene_Symbol

Paper: PMC13668117 (part 2 of 3)
